Paper: PMC9345398 (part 6 of 14)
Gene lists read by software from the paper's tables and supplementary files (Rummagene). Names were converted to human gene symbols, whatever the organism studied; row order is not kept.

Column: CTM2-12-e886-s007.xlsx-Alpaca-Liver-Gene
Caption: Table S2. DEGs in cells of different tissues across all species  Click here for additional data file
Genes (1771): DAZAP1, STRBP, KMT2E, CADPS2, PRORP, ASPH, RB1, ALAD, MTARC2, GGT5, PLA2G4A, FMO4, FBXO34, DHCR24, ACSS3, ASS1, CTNNA3, CRIM1, SLC16A6, THRB, MTMR7, PTGR2, GPHN, ITIH4, TFR2, BANK1, MYO9A, SMC5, HINT1, DCTN1, ABR, MRPS28, FYB1, SLC10A1, ITSN2, B4GALT5, MACROD2, HLTF, CHPT1, RAD54L2, RAB3IP, PHYH, MTERF1, DECR2, TCF4, TAFA1, ENOX2, PDGFA, AFF1, ASPDH, NCOA3, LDLR, TEF, MSRB1, VWA8, EXT1, ADAMTSL2, NBEA, MOSPD1, AFMID, HNF4G, ASAP2, DPF3, NABP1, ZNF710, HNRNPA2B1, CDR2, SND1, USP47, MANF, CCDC81, CREB3L2, IGFBP4, SALL1, CEP83, GRIA3, GLUD1, VAV3, PAPSS2, ZBTB20, SLC16A12, RRAS2, KAT6A, PBLD, CGNL1, ADD3, GRK3, SLC16A10, RBM5, LAPTM4B, CA8, CCM2, AADAC, PREX2, ITCH, GLYCTK, ADCY9, DLG2, CEP85L, TBC1D4, EHHADH, PLXNA2, SELENOO, SAT1, KYNU, RPL13, ARHGAP28, RHOA, TMEM25, MT-ND1, LGR4, KCNN2, RNF149, HSPA5, CPSF6, SLC25A26, HGF, GALT, PTPN12, NADK, SRRM2, G3BP2, GGCX, ACMSD, ADCY5, SLC20A2, C8A, CADM1, INPP5D, TSPAN7, IL6ST, RCBTB2, ARHGAP44, GHR, SULT2B1, HABP2, ENTREP2, MOXD1, IL7R, RAPGEF4, TIMD4, RAPH1, SUGP2, ITK, ARHGEF37, RAI14, AGXT, ABCD3, PKHD1, PPIA, NEDD4L, DTD1, NR3C1, TXNRD3, CTNNB1, EDA, ARHGAP26, EVI5, KIFC2, QTMAN, R3HDM1, METTL8, SPRED1, KANK1, ATL2, GLDC, KDM1B, PHACTR1, MBNL2, CISD1, FLRT2, APOC3, DOCK1, GPR63, SBF2, PTK2B, PBDC1, RPS6KA5, PAX8, SELENOP, GOT1, SGMS1, HMCN1, PCK1, CDON, PLEKHH2, MYRIP, RALB, MSRA, LYN, FNDC3B, MICU3, ZNF277, RMDN2, MAP4, CRADD, CLEC16A, RAD51B, IQGAP2, LCP2, PKP4, SEC24C, TNKS, ZEB1, SLC17A1, PDE10A, ASCL1, PCSK5, MGMT, TTPA, NFKBIA, STAT2, ECI2, UBQLN1, PHACTR4, RND3, PDLIM5, VCAM1, PPARA, PBX1, PPDPFL, FAM107B, SLC37A4, SMOC1, ROCK1, SEPTIN11, ALKBH3, LRP1, SRBD1, MEIS1, SYCP1, MYO6, SRSF7, AIG1, BACH2, PDLIM2, RPL32, B4GALT6, NFIA, DENND2B, ANKRD44, PDE1A, F5, MS4A7, CRYBG2, TNFAIP8, TIPRL, B3GALT5, MYO10, ALDH1L1, SCLY, BACH1, VEGFA, STON2, DTNB, SIPA1L1, ADGRF5, ARHGAP31, FSTL4, EXOC6, PIK3AP1, CROT, TPST1, MSH3, USP3, UBAC2, WDFY3, MCEE, CALD1, ID2, GPATCH8, LRBA, MBNL3, SEPSECS, SEPTIN7, GULP1, TIMP3, ALPK1, IGFBP7, RPL10, MAP3K5, FHIP1A, AFDN, MBNL1, NRG1, HECW2, HGD, SHANK3, SFMBT2, BAIAP2L1, PCDH7, PKD1L3, GAB1, ATP8A1, LARGE1, UGCG, TJP2, ABCC2, SHROOM3, XPA, HSP90AB1, ANGPTL8, HLCS, EPHA3, CDC42BPA, RORA, GPM6A, NALCN, LAPTM4A, CCDC85A, AMACR, SLC7A2, PLD1, MIB1, ANKIB1, AOAH, IL6R, SDCCAG8, UPP2, AFM, MED13, MT-ND2, ZNF592, ACADM, ATXN1, MPP7, ANKS1A, MCCC1, ALCAM, SPTBN1, ST3GAL1, RAPGEF2, DOCK3, OSBPL1A, GSE1, CPT1A, ECM1, NF1, ASB1, PAK3, ARHGEF10L, SEC11A, TANC1, MTM1, ACTA2, TUT7, CDK17, TM7SF3, NDUFB3, RELN, HLF, HGFAC, SVIL, MSMO1, HSP90AA1, VTN, MOB3B, IGF1R, SHPK, NEDD9, STK39, PYGL, TBC1D1, SCCPDH, NR1H4, RPL11, SMIM14, HADH, CCDC18, TOP2B, CLIC4, OSMR, ABTB3, SOX6, PDE8A, TXLNG, RPS18, TAF1A, TTC28, ALDH1A2, LIPC, ENTPD5, SERPINA1, AFG1L, MYO1D, AQP9, UPB1, SLC2A4RG, ABCC9, COL27A1, ATP9B, CELF2, PJA2, RPS9, RGS7, AOX1, RBP4, ELMO1, WWP1, PXK, RPTOR, TMEM117, ATOSA, ESRP2, HOMER1, BNIP3, LPGAT1, ZNF462, UGDH, MECOM, AGTR1, GUCY1A2, IKZF1, ARRDC3, MAN2A1, COL14A1, STXBP4, MARCHF3, PAWR, CPPED1, PLCL1, MYH9, PTPA, FADS1, ACAD11, ALS2, TMEM59, TTC39C, PTMS, SERPINF2, GK, NDUFA3, CRYBG3, STMP1, SLC16A7, NMD3, EBPL, HNRNPU, ABTB2, SGCD, DMD, LRRFIP1, C2CD5, COBLL1, ACAT1, SLC35D2, PIK3R1, DOCK7, NCKAP1, HSD17B12, KLF7, ANO3, UNC5D, AGL, NFE2L1, CCDC141, CACNB2, ADRA1A, BAAT, SEC14L4, MLXIPL, DDX5, EIF4G3, FGA, SLC9A9, MIPOL1, SSBP2, PPFIBP1, CRLS1, HOOK1, LIPA, SREBF2, RYR2, SORT1, ATP11C, RREB1, PLA2R1, VEPH1, CERS6, SLCO2B1, ACSM1, ZC3H7B, HSPA12A, FPGS, KLF15, RESF1, ANO6, RIN2, DIAPH2, SON, TTC3, SHROOM4, TOP1, TEAD1, AHCYL1, LEPR, RSU1, ROBO1, HIP1, AGPAT2, DISC1, TP53INP1, ATP8B1, LRAT, ARL15, ITGA6, SCP2, PPP1R21, DPY19L1, PSD3, COL18A1, MGST1, EMCN, MOCS2, ZFP36L1, NADK2, AZGP1, ABCC6, PTPN14, YES1, STAB1, PPP3CB, CFH, PRKAA2, RGN, ADHFE1, ANKRD12, INPP4B, CCSER1, CRAT, PDCD6IP, CNKSR3, SETBP1, CTSO, PLCL2, PIPOX, KMO, TRAK1, DDC, ATP10D, CAT, DEPDC5, JAK1, DLC1, HMGCS2, VSIG4, ADGRL4, NDUFAF6, CHST9, PDE3A, MS4A4A, LBP, EXOC4, RPL36AL, ANK2, SPINT2, CD2AP, LANCL2, CLTC, EEA1, TRIO, MYH14, WRNIP1, ESD, FILIP1, SEMA5A, HAMP, ACE2, ARHGAP10, NUMB, EPM2AIP1, FER, HPN, RMND1, FAU, NFYC, RUNX1T1, BTBD9, STARD3NL, DIP2B, TEK, DDX3X, CFLAR, SAMD4A, RANBP10, FRMD4A, EWSR1, FGFRL1, ITGA9, ASGR2, MOCOS, KRT19, MLIP, MARCHF1, SLC25A10, LEAP2, RPS6, DNAJC13, SLC33A1, APP, DOCK10, BTF3, CLPX, ST6GAL1, ERBB3, MTR, SLC9B1, ACBD4, GPC6, PHLPP1, CPQ, SNTB1, ADAMTSL1, PARVA, HPCAL1, AHSG, NUDT6, UBAP1, RARRES1, ACAA2, ZNF704, STAB2, VPS28, AFF3, HECTD4, CRYL1, CBLB, FGF1, CDH13, KLHDC10, MAT1A, RNF130, GRIK4, MRPS6, ESRRG, PARD3B, FAAH, PDZK1, PPP2R3A, NFE2L2, NTN1, ATRN, TAPT1, RAB24, COL1A2, PALLD, RNF43, NECTIN3, CDO1, PANK1, AR, CAV1, QPRT, RPS27A, HSDL2, WWTR1, AGAP1, C9, CDC42, TMEM26, ABCB11, MAP4K3, GARRE1, ATP13A3, DAAM2, LIMS2, PLEKHM3, BCKDHB, SPON2, AKR1D1, SAMHD1, FAM20C, PATJ, NDFIP2, FTCD, RARB, NIPSNAP1, ZMYND11, PPA2, AOPEP, NEGR1, RGS22, NCMAP, GRB10, PDE4B, LTBP1, MAGI1, P3H2, PLEKHA6, SKAP2, SIK3, FRMD4B, DDX24, TBC1D9, ADAMTS12, NCOA2, MEF2C, HS6ST2, XRRA1, IGF2R, DAP, CEBPD, SASH1, NCOA4, MB21D2, LNX2, CES3, GOLGA4, MT-ATP6, OXCT1, ELMOD2, C1R, DST, MERTK, PTPN3, ERC1, PEG3, APOB, CDC14A, CPS1, USP40, DYNC2H1, ANKRD6, DENND2A, OPHN1, TPK1, GRAMD2B, GNE, TNFSF10, DNM3, PFKFB1, SNX13, RASSF3, RAB30, FAM149A, RNF13, ARG1, ASAH1, RPS25, TCAIM, PLCB1, DGKH, PRKCE, OCLN, IL13RA2, A1BG, YWHAE, JUN, SLC39A11, GAS2, MARCHF6, FGD4, PDE8B, MSR1, KCTD20, MINDY2, CMBL, SPECC1L, F13B, PTGR1, SLC24A3, AK2, PTPRD, CDK14, ANGPTL3, LUC7L3, TRERF1, RAD50, ACYP2, TASP1, ATP7B, LRMDA, PECR, CFI, ASCC1, MYO1B, TFRC, XPNPEP3, FH, ASTN2, SRGAP2, NHSL2, NPAS2, GTF2F2, LRRK1, SEPHS2, MTMR4, ACADSB, LIMCH1, HSD17B13, CYRIB, CD36, AHR, EIF4A2, CLDN1, KITLG, HMGB1, HERC1, ACBD5, SLC25A37, THSD7B, ADGRL2, TTC13, ADAMTS13, PPFIA2, STARD10, ARAP2, NID1, DHTKD1, ABCA6, SLC1A1, ZBTB16, PELI1, ZDHHC14, TLE2, DDX17, PPP1R12A, C7, DACH1, MAN1A1, ESF1, GBE1, SCAF8, THBS1, IGF1, PEAK1, PARP8, PLCB4, FRY, GLS2, FXYD7, ZFHX4, NHSL1, MANEA, RUNX2, ASPRV1, CHD6, COLEC10, PHACTR2, IGF2BP2, STX18, SNX7, MIOX, FGD2, ADK, ADIPOR2, CYYR1, ST6GALNAC3, SEMA3D, NFX1, SORL1, MTSS1, FBXL4, DGLUCY, NFASC, DEPTOR, SRGAP1, CPED1, RANBP17, LGALS8, ACOX1, ACAP2, PLEKHG1, A1CF, MAP2K5, CASK, PRICKLE2, ARHGAP29, SLC2A13, MYLK, TJP1, IL1RAPL2, MITF, IDO2, PLS3, IGFALS, RNF144A, TMC3, G0S2, SATB1, MT-CO1, TMEM62, ARHGEF3, RPS5, SULT2A1, ELP3, RPL10A, DHX32, PNN, ENOSF1, N4BP2L2, BCO1, IGFBP3, OXR1, CLDN14, C5, TTC7B, TIMP1, CABLES1, MKS1, U2SURP, EDNRB, AKAP6, TBC1D5, ROBO2, BDH1, ARF1, INSR, ALDH3A2, CHSY3, LARP1B, TLE1, TMEM123, HACD2, FNBP1, GCGR, LIPH, SYT1, XYLB, MYH11, PTEN, PSAT1, INSIG1, TMSB4X, EPHA1, PLA1A, WDFY4, MEIS2, FRMD3, MIF, SESTD1, MAGI2, KLHL2, TOX, FSIP1, STBD1, ST3GAL3, EYA3, TSKU, RASAL2, TRANK1, FOXRED1, HIKESHI, RIPOR2, TRABD2B, SHANK2, RCL1, GOLM2, SLC38A9, CACNA2D1, ADAM22, ADAMTS3, PROC, ADAMTS20, ACP6, CMTM8, SUGCT, PTPRG, SLC22A9, MTHFD1, ALPL, FAM13A, GOLT1A, WIPF1, FRMD1, GCH1, LURAP1L, PDE2A, VCAN, FN1, ATXN7L3B, COL12A1, PLOD2, BMP6, OIT3, ARID5B, AKAP12, SKAP1, SLC4A4, HIPK2, PPM1H, AHNAK, TPM1, FARP1, MAP2, BAG3, ATF5, PLPP3, F9, NHLRC2, PLPP1, ENG, PROX1, UBE3A, BLTP3B, EPB41L2, PRKG1, ABI1, RPS10, ANGPT1, PPP1R3B, IFNLR1, CDKL1, RNF150, FGG, CHN2, PELI2, FTCDNL1, MTTP, PGM5, GSTZ1, ABCB4, PPM1K, MAN1C1, SEC24A, PRLR, TRPM7, PLXNA4, ACVR1, DCDC2, MTDH, ARSG, KLF9, ETS1, HHIP, CXCL12, ANXA4, FBXL20, SFXN1, RNF39, LPIN2, DCAF6, PIGL, PNISR, IMMP2L, LNX1, ETV6, RALGAPA2, PCK2, NMRK1, ATP1B1, GC, CHD7, ALDH8A1, RERG, SLC35D1, ZFAND5, ARSB, PRRC2C, DPP4, SYBU, FAABTP, STOX2, DNER, PLK2, FOXP1, IRS1, IDI1, NCOA7, MMAB, CARMIL1, FLT4, HNRNPDL, MICU1, WWC1, SRPK2, STAU2, TRIM25, RNF144B, PTPRJ, AHCYL2, PALM2AKAP2, RSPO3, GPAM, DMXL1, TDO2, COBL, CPN1, SLC38A2, ANTXR1, SORBS2, PAH, KDR, ACOX2, ITIH1, FUT8, NOVA1, ZMIZ1, PER2, ADGRF3, ACTB, TTR, DDAH1, INVS, ACAA1, MT-CO2, CHST15, SDC2, GLI3, SEMA6A, KANK3, ITPRID2, PLXDC2, DUSP1, ALDH4A1, TSPAN12, ABLIM3, MCC, SLC27A2, CNNM2, CLEC4G, SF3B1, YPEL2, SLC22A15, C3, SYNE1, ONECUT1, LDAH, CPD, SPATS2L, SPRED2, RPRD1B, HSD17B4, NKTR, ZNF385B, SLC23A1, NGEF, THOP1, ZER1, APOA2, STK38L, PDE3B, HIPK3, STOM, ACO2, CLINT1, TMEM38B, ONECUT2, DPYD, CP, CABCOCO1, MRE11, SCARB1, HSPG2, NOTCH1, ANKRD28, APOF, CCND3, TMSB10, SLC6A11, SEMA4G, MORC1, FLI1, XKR9, DAPK2, C2, MSRB3, THEM4, SLC2A2, RGL1, INHBA, GFOD1, LYRM4, XDH, HACL1, NFIB, STX8, ZRANB2, AKAP13, FBXL3, BCL2L1, MYO5B, PTPRC, ADAM10, MGAT5, FDFT1, SPINK8, GPR39, VCP, TTC17, C4BPA, DGKB, BNC2, SWT1, PNRC1, ARHGEF26, CHRM3, SSH2, TENM3, MTMR10, MAP4K4, LRRC28, SAMD12, PTPRF, RNGTT, ARHGAP6, ZNF410, HDAC1, TMTC2, ASPG, FEZ2, CDC37L1, ABL1, TCF7L2, POSTN, SLC9A8, MASP1, TCEA3, APOC2, C4BPB, ACSM3, HIBCH, NAMPT, FIGN, FNIP1, MIA3, MIA2, FRYL, CHST11, ARHGAP15, PTMA, GALM, MMAA, NDST1, PRKCH, RBMS1, NT5C2, F8, CMC4, LDB2, NMT2, TET2, VCL, MAML3, CD44, EXOC2, FAM120C, ZNF395, SPOP, TBC1D14, IFRD1, PTPRK, DYSF, MON2, RRN3, LMO7, TNIK, HRG, TBXAS1, TFPI, PRP4K, SUCLG2, TCF12, EML1, NRG4, CREB3L3, SLC38A3, WWOX, MYZAP, SNX2, HSD17B11, TMEM253, TANGO6, LPP, TBCEL, APBB1IP, SLC40A1, NOSTRIN, FTL, FGFR2, GALNT2, LRCH3, TRABD, ERG, PCSK6, HPD, KDM7A, EEF2K, NAALADL2, CRY2, PDE7B, NRIP1, CD47, COL4A1, FAT3, GLT1D1, MIMS2, IGF2, RPS20, PTPRB, IL31RA, FAM20A, ATP11A, DAB2, KLHL7, SFTPC, KCNQ5, DNAH11, ELL2, LONP2, HAO1, FMNL2, KLF12, SLX9, OSBPL8, SORBS1, TENT4B, DAPK1, CAMKMT, BICC1, TRPM2, UST, RANBP3L, DPY19L3, EIF4A1, SEMA6D, HDAC7, ZNRF2, LHFPL6, CLK1, FAM168A, CHD9, NRP1, IMPA1, FTH1, C6, FRS2, UGP2, CLMN, NRBP2, ZCCHC2, TMEM135, ELOVL5, DSG2, CALCRL, AGXT2, USP6NL, BHMT, MAML2, KIF16B, EHBP1, RPL23, PID1, BMP5, MET, G6PC1, ZNF608, PCDH9, FAT1, GYS2, KIAA1217, NR5A2, CCN2, SLC30A10, TSC22D3, MAP2K6, PTPRM, CPEB3, GRK5, ARHGAP24, PREP, TBL1X, SLC25A13, N4BP2, USO1, MPDZ, CACHD1, AUTS2, SLC39A5, UBE2R2, SLC39A14, SYNE2, ADGRG6, ITPR1, RCAN2, KIAA0232, MACF1, CDC34, TGFBR3, ATF6, ARHGAP35, ANK3, KLHL29, XRCC4, CD5L, MAOB, APTX, METTL4, PIR, EPHX1, LIFR, EXOC6B, FCHSD2, CREBZF, PIAS1, EPB41L5, TMCC1, ROR1, DENND4A, ERN1, USP20, PCMTD2, EPHA5, RASGEF1B, LRCH1, MAT2A, ACO1, GRAMD1C, RPL26, SMAP1, KIAA1671, KNG1, TENM2, SLC25A22, SNX30, EPB41L4A, NUDT9, DMXL2, PRKAG2, CLDN2, FOXN3, ADAP2, RBKS, DPYS, SEC31A, IFT54, ACOT12, SREK1, IBTK, RPS19, SCMH1, STIM1, UROC1, MSI2, SGK3, MT-ND4, PREX1, PDE4D, SHROOM2, KCTD6, FGF13, AP2A2, GIT2, YPEL3, ZYG11B, MINAR1, ITGA1, NCKAP5, ETV1, AS3MT, MED12L, STAT3, ADI1, HAGH, SYTL2, MASP2, TNS1, QKI, DECR1, INPP4A, CPNE8, RASGRP3, TSHZ2, NEBL, COLEC11, TPD52, CHD1L, LPCAT3, EMILIN1, RPS7, MRC1, SORD, HNMT, RPL14, MT-CO3, FOXP2, GPC5, ENPEP, SFMBT1, FBXO9, MKNK2, HAAO, RPS8, ASL, HEG1, RPL7, SH3PXD2A, TRIM2, NUPR1, IFT88, CDH2, SAFB2, GCNT2, BMPER, NEK11, SOX5, RALA, RPS15, SH3GLB2, BCL6, PDZD2, GLCCI1, C8B, MORF4L2, PECAM1, ZHX2, PLA2G12A, FLT1, SMAD1, CXADR, UBE2H, MAP4K5, COL3A1, DOCK4, CDC42EP4, AMBP, PPP3CC, AFAP1L2, EEF2, SPAG16, SH3RF1, TOM1L1, TLCD4, ABCA1, HNRNPM, EPAS1, TMTC1, RNF145, NAV2, KCNH5, PRKN, ALDOB, PPIB, HS6ST3, F2, TACC1, HPSE2, BCAR3, ABHD2, MAP3K13, NOTCH2, S100A2, NUBPL, ZMYM5, RBFOX2, POLN, ZNF521, MAGI3, ITPR2, NUDT12, RAB17, LARP1, RPS3A, SLCO3A1, ETNPPL, FAT4, GAREM1, ALDH1A1, WASHC4, PPFIBP2, ARHGAP32, TGFBR2, BBOX1, TFDP2, FGGY, SLC38A4, ZNRF3, FNBP4, PCCA, ASPSCR1, MAP3K21, UTRN, FBXL7, DERA, RBM47, CLYBL, SYNPO2, RPS11, PTPN4, SRRM1, SHMT1, TAT, SC5D, CUX1, FYN, EFNA5, STAG1, ANKRD10, NCALD, KHK, PRPSAP2, MAP7, PUS7L, LIN7A, FAH, APOH, PER3, GPRIN3, EPS15L1, GNA14, CLIP1, ALB, S100A11, ADH6, FBP1, TRPC1, ARHGAP42, GPD1, IL1R1, RPL18A, PUDP, SH3D19, ARHGEF12, LUZP1, RGS6, MTUS1, ATRX, PHTF2, ARB2A, SLC41A2, RPS3, SESN3, ALDH1A3, SLC33A2, LAMA2, PAG1, COL26A1, RPL7A, FBXO21, NR3C2, ZNF609, GRB14, IL1RAP, TNRC6A, PDE5A, NR6A1, KIAA0319L, TULP4, TMEM184A, NMNAT2, PLEKHA5, ADAMTS5, FNBP1L, GOLIM4, CTSV, ATRNL1, IGFBP1, PRIMPOL, UBE3D, ADD1, STS, OAZ1, GLIS3, FBN1, METAP1D, RNF185, PARD3, RBPMS, DTNBP1, MAST4, MT-ND3, RPLP0, RSRP1, EGFR, PC, FMO5, SNTB2, CDK6, FCHO2, PITPNC1, TTC39B, ARHGAP25, RBMS3, PEPD, ATG5, ARGLU1, EPPK1, RAB31, LACTB2, UBE2F, RPS16, GPAT3, NR1I2, RAD23B, HSD11B1, SLC8A1, HNRNPH1, KRT18, PRKCB, STARD4, DOCK2, SH2D4A, PCBP1, DMGDH, CCBE1, RPS14, AVEN, ASMTL, DSP, ZEB2, STARD9, CEACAM1, AMDHD1, ACAT2, ST7, RUNX1, ILRUN, PPM1B, FGL1, IGSF5, SUSD4, ASAP1, SWAP70, CPB2, PIK3C2G, SLC25A21, PPM1L, THSD7A, NBN, PLCG2, EGFL7, PARP14, KLKB1, CYRIA, RDH10, KLHL3, ZFPM2, IDH1, HNF4A, ABLIM1, RFTN1, GATM, LDLRAD3, SCRN1, HIBADH, NRP2, TAX1BP1, PON3, GCLC, EVL, ACER3, EPB41L4B, SDHB, COL5A2, OSBPL10, PHKB, STK25, FGD5, TMEM108, PNPLA3, NPFFR2, ACSL5, TBCCD1, TMEM150A, UBB, PDCD4, FGB, HPX, SOD1, RALGPS2, PPARGC1A, RPL18, OTC, RNF169, AKT3, PHGDH, TMCC3, ALAS1, PRR16, CEMIP2, REV3L

Column: CTM2-12-e886-s007.xlsx-Alpaca-Lung-Gene
Caption: Table S2. DEGs in cells of different tissues across all species  Click here for additional data file
Genes (1604): FAM161A, PPIP5K2, DGKI, SPRED2, VWA8, ARL15, TMED2, ACTB, RAPGEF2, TACC1, ATP2C1, RALGAPA2, TRAM1, MT-ATP6, LPAR3, MLLT10, PAN3, SRSF7, CHKA, PDGFA, PACRG, HMBOX1, FBXL7, CTDSPL, ALDH2, MYCBP2, TLE4, MIA3, PHACTR1, NSUN7, SMYD3, PRKCH, CHD6, RGL1, THOC1, THRB, TTLL5, CCT8, SEC62, ST3GAL3, IRF2BP2, THSD7A, PHACTR2, MYRIP, TLE2, GALK2, ERICH2, ERC2, TIMP2, SCGB1A1, MPDZ, RPS5, TM9SF2, PKP4, RPL10A, WIPF1, RPL35, LMNTD1, WDFY3, PCDH17, RPS3A, TLL1, PER2, TOX, RERG, CDK6, ZSWIM5, CFAP99, IKZF2, PDE3B, HNRNPH3, ATP5MC3, ARHGAP35, RAB28, CREM, ZEB1, MAP3K21, SPATS2L, HS2ST1, NEK10, ZFP36L1, MARK3, CAST, HSP90AA1, LEKR1, DOCK8, KIAA0319L, SUSD4, ARPC2, PPP3CB, TACC2, TRAF3IP2, ATG7, APP, EIF3A, RBM26, ELF1, RARB, LHFPL6, SOD1, PUDP, GSE1, RASGRP3, JUNB, PCMTD2, PTPRM, RUNX1T1, MAP2K5, LRIG3, RGS7, OXCT1, MARCHF6, IFRD1, VWA3B, SINHCAF, PLCB4, FNBP1, BTBD9, KDM4C, PARD3, DCTN1, THSD4, PER1, IGF2R, ZMYM2, SNCAIP, TXLNG, ARHGAP29, TMEM164, CROCC2, ZNF609, GALNT10, SLC25A21, TRA2B, TMCC3, SLC39A8, CREB3L2, AGAP1, NADK2, NAV2, ZMIZ1, ZBBX, RGCC, RBMS1, ESYT2, HINT1, RFX3, BBOF1, MT-CO3, STK38L, PLPP3, SPATA18, GFOD1, RUNX1, MEIS2, ZFX, PXN, DIP2C, KIAA1549, TGFB2, BCAS1, ABHD5, MGST1, GPR39, UBA6, THBS1, MT-CO2, HACD3, NEK11, BBX, DNAH12, SLIT2, BRD4, DUSP1, RHOA, SASH1, CIMAP1B, FGD6, ZBTB20, RPS19, RASA1, AVEN, ARMC3, CCDC6, MDFIC, NOTCH2, FAM174B, FERMT2, MYO1E, PELI1, SON, ANKS1A, RPS7, RPS20, GPC5, QKI, COBLL1, ICA1, PCNX1, SHROOM4, MAOA, PPP2R5A, EPB41, RPS6KA3, RAB1A, RALY, SLC31A1, CFAP65, VEGFC, EGFL7, SOX13, ALPK1, PTPRD, CDHR3, ELMO1, SHANK2, DAAM1, KNDC1, FRYL, N4BP2, PPP2R3A, DIO2, MAK, TULP4, CNKSR3, TTN, POFUT3, ANTXR2, NSMCE2, ZBTB16, CCDC13, QTMAN, ATXN1, ZNF169, MAN2A1, DST, ARID5B, ASPH, FRY, PLEKHO1, CHRM3, RPS23, PFN1, FOXP1, SPINT2, SLC4A7, ALDOA, TSPAN13, PFKFB3, PBX3, RASA4B, RABGAP1, AMOTL1, RNF220, COLEC10, USP3, CDK13, YPEL3, ELL2, RSRP1, DDX3X, FHDC1, LMO7, EFCAB6, MAML2, LRGUK, N4BP1, REV3L, ANKRD6, ABCA1, TMSB10, TPRG1L, MTUS1, PLS1, NFIA, FIGN, KLF2, GABARAP, PRKN, PHLDB2, KDR, ATP8B1, KIF1B, AGER, EIF4G1, ARG2, ST3GAL5, TBC1D5, CERS2, CCDC88C, KITLG, TSHZ2, CFAP299, BSX, MYH9, LONRF1, PTGES3, MFHAS1, CEMIP2, GALNT18, SEMA6A, CUX1, MEIS1, EIF5, EEF1D, PRKG1, ZNF706, PITPNM2, RPL14, NFRKB, CES1, FBXL20, DPP4, CGNL1, AFF1, NCKAP5, STMND1, CANX, IRS1, DNAH2, ANPEP, RPGR, ATP13A5, CREBZF, TMTC2, ERICH3, FRS2, ID2, JAZF1, GCNT2, PPP2R5C, NFKBIA, NMNAT2, PTPRF, NHSL2, ABCG1, MYO1B, MITF, ATP2A2, ADAM9, ARHGEF26, HECTD1, NME9, FRK, USP13, SWAP70, SGMS1, ANKRD26, HOPX, HNRNPA2B1, SOBP, MYSM1, HSPA12A, PSD3, CAMKMT, SLC44A4, STK38, OSBPL8, REPS2, ANKIB1, AOPEP, PECAM1, DLC1, AGBL4, ARHGAP42, SETD5, EPHX1, PARD6B, ACSL1, SPEF2, RAD21, ARMC2, VCAN, OPHN1, RPL32, UBXN11, SLC9A9, LUZP1, SLC24A3, BTF3, ASIP, ATE1, MOB2, NR3C1, FOXO3, MPHOSPH8, SEC11A, TPK1, CEP83, SPRY1, PTK2, OMA1, DNAAF11, IFT74, UBE4B, EPHA7, PTPN14, SLC25A3, ATP6V0A1, TMBIM4, ITSN2, MAPK10, SPECC1, MAST4, HIPK3, TSPAN9, MTDH, SLC12A2, DDX6, RNF144B, FAR2, NFAT5, AKIRIN1, INSR, TOP2B, TBL1X, LMCD1, ARHGAP24, CFAP161, GOLGA4, AHI1, NOSTRIN, SRGAP2, TIAM2, CHP1, MT-ND1, UBR2, ANKRD17, CDC14B, HMCN1, PATJ, SPATA17, VCP, ELP4, RPL10, EWSR1, PDXDC1, TPPP, CEBPD, ITGA3, CCPG1, RPS6KA5, NIPAL2, NCKAP1, MAT2A, RABGAP1L, PCF11, AFF3, ECT2L, RAB11FIP2, PLEKHA5, ZBTB44, DTD1, SOS1, BMP5, MORF4L2, PLA2R1, NRG3, MCF2L2, GMNN, KANK3, MSRB3, SYNE1, CERS6, PON1, MCC, SIK3, CFLAR, DNAH5, CMYA5, LRRC28, RPS11, RPS27A, RPS25, ZNF644, FOXN3, HOMER1, NPR3, FRMD4A, ATP5MG, SAT1, PAPSS2, SLC12A6, ST7, R3HCC1L, KCNQ1, RPL18A, PDZRN4, SRSF5, DYM, CCDC181, KLHL3, PNISR, COL21A1, MYO5C, ACER3, RPLP0, DENND5A, STRBP, COL8A1, WDPCP, RGS22, TOR1AIP1, SEMA3G, LGALS8, DAB2, HSPH1, EYA2, CAPRIN2, SFTPB, AMBRA1, ZRANB2, ANO6, CFAP69, ARHGAP18, BCAR3, PARP4, HEG1, PBX1, PAM, NCOA3, PCCA, DTNB, ZDHHC14, ATRNL1, PPM1H, PPARA, VDAC1, TTC3, TNS1, AKAP6, DTHD1, PLEKHG1, CDKL1, RGS6, CAV1, GSAP, CDK17, RBBP8, RPL26, CACNA2D3, ARHGAP31, SLCO3A1, RFX2, UBE2M, GPHN, HOOK3, TIAL1, SAMHD1, GCC2, CAPZB, FBXL13, VMP1, CREB5, ITGA6, RPS16, CCM2L, NIBAN1, HSP90AB1, WWOX, DAPK1, TSHR, STK33, RPS18, CEP126, TIE1, TSGA10, SSR1, TSPAN12, PPM1L, MICU2, SEC24A, RAPGEF5, BCL2L11, NR4A2, CFAP97D2, RTKN2, BCL2, S100A2, IFT54, ANKRD28, TMCC1, CCDC17, KRT19, PJA2, PCLO, SARNP, SECISBP2, CLIC5, PSMD11, CACNA1A, KDM6A, RBMS3, DRC11, RPL23, VWA3A, SLC2A13, ANKRD50, GSDME, JADE3, CCDC141, SEMA5A, PDZD2, IL6ST, PRKAA2, PPIA, MBNL3, PARP8, KIF6, LTA4H, LAMA4, CFAP61, TMEM147, CALCRL, CADPS2, TBC1D1, PBLD, PELI2, ZSWIM6, HNRNPF, KIAA0232, RHOBTB1, P3H2, R3HDM1, ASH1L, LRRK2, DPYD, ZMYM5, FAM13C, MAPK14, ADGRL2, ZFPM2, PDCD6IP, HIF1A, TMEM232, FUBP1, SRRM1, HNRNPH1, EXOC6B, GARRE1, CCDC78, DCAF6, CCNL1, RPL24, FBXO38, RALA, SNRK, ZFC3H1, SERINC5, TIMP1, CAMTA1, NRG1, DGKH, CPLANE1, ADGRG6, PLCL1, FOXP2, ABCC4, FYN, EIF2AK4, TMEM123, CFL1, RPS14, SSH2, ROBO1, FANK1, CFAP221, CCDC91, SEC24D, CCDC30, WWC1, ST8SIA4, CFAP57, PGM5, PHLPP1, CDK14, PI4K2B, SEC14L3, RAD51B, WWP1, RPL27, BBS9, CIBAR2, FNBP4, MPP7, MTSS1, RPGRIP1L, EPS8L2, RHOBTB3, VEGFA, YAF2, ZNF521, AGBL3, SSBP2, PALM2AKAP2, NHSL1, ERBB4, RPL35A, ADCY9, FHAD1, MAP2, ARMH1, PTPN21, ANKAR, USP47, UBB, ETS1, CD200, NPNT, ARF1, MAP7, AFTPH, YWHAE, EMCN, GAB1, ERC1, SESN3, AHNAK, PDLIM5, ATP5F1B, KLF7, MARCHF7, FRMD6, EPB41L5, RPS6, NAMPT, TBC1D9, ATP2B1, DIS3L2, NBEAL1, ENPEP, STX7, RHOJ, DIXDC1, BCKDHB, SAXO2, LARGE1, GPBP1, MKS1, CELSR1, EIF4A2, NPTN, ALCAM, GPM6A, RNF115, LIMCH1, TENM3, LPGAT1, CALM1, ADORA3, OSGIN2, CCDC81, NCOA7, NEK5, RASEF, ADGRF5, ESRP1, CFAP43, MRTFB, ILDR2, DIPK2B, ZFAND3, CAB39, CMTM4, COBL, FASN, SLC39A11, CYYR1, JAM2, LUC7L3, GRAMD1C, RPS8, MYH14, RTN3, TANK, ANTXR1, DCAF8, IMMP2L, TIMP3, FRMD1, TRAK1, CEP128, REXO2, USP49, RTN4, SPARCL1, SIPA1L3, SORBS1, ITPR1, PARP14, DCDC1, STAT3, GPR155, ALMS1, WWTR1, ULK4, PSMD2, SH3BP5, RIPPLY3, FBXO34, STX5, CLIC4, SPATA13, SCNN1B, MYO6, KLF12, KIAA0825, VWF, PLA2G4A, KIF13B, SEMA3A, PLCE1, ENAH, SKAP2, NEBL, BCL6, COL23A1, CCDC39, RAB7A, RPL36AL, LIN7A, RASSF3, RB1CC1, RPS15, TRIO, SLC35F4, LURAP1L, SLC25A33, EXT1, NACA, VIM, TMTC1, RPL7, TCF7L2, DIAPH1, TFRC, PTPRG, DOCK3, TPM1, VCL, FAXDC2, APBB2, CA8, EIF4G3, ECSCR, SHANK3, NPM1, ODAD2, TRERF1, HNRNPD, STAG1, SLC6A2, EXOC4, VEPH1, CYTIP, MAGI3, MID1, VSIG2, DNAH7, ABLIM1, ABCA5, PSME4, RBFOX2, LARP7, CNTRL, C1QTNF7, KRT18, TMSB4X, HNRNPK, FGFR1, MACROD2, ASPRV1, AGBL2, CHN2, SPAG6, SNRNP70, SETBP1, SMAP1, TEX14, CSPP1, FNBP1L, SLC8A1, DLG2, PLXNB1, XRCC4, SIPA1L1, LARP1, U2SURP, KIAA2012, KIF13A, ADGRV1, ATAD2B, FAM120A, ARHGEF37, FTL, CDKL2, CAMK2A, SESTD1, ZNF704, GLUL, MINDY2, RAP1B, GRAMD1B, RPL18, AK8, MYOF, ANK3, RDX, YBX3, ANKDD1B, DENND5B, EFNA5, BBS4, COL4A4, FLT1, KDM5A, PDE7A, RPL11, ORC4, CLTC, LHFPL3, RNF130, LTBP4, ZEB2, CEP89, NBEA, NCK1, LDB2, FAM13B, PLS3, MSI2, HNRNPU, FLI1, MTF2, CDK7, DMD, LRRFIP1, RPL13, TMBIM6, SNX7, CREBBP, EXOC1, MUC4, HSPB1, RPS10, NR1D2, SBF2, ATF4, SFTPC, DDX17, GRAMD2A, CCDC40, LIMA1, SAMD12, UBE2H, DNAI7, MAN1A2, ATOSA, GRHL1, FILIP1, WRN, SPTAN1, BMPER, SRSF1, DUSP22, ZNF385D, FARP1, YES1, IQCH, KCND2, SSR3, DISP1, MAP3K20, LRRC71, LRP6, PCDH7, EDEM1, ENPP3, DNM3, STXBP6, DDX24, WWC3, EIF4A1, PROM1, DAG1, LTBP1, UBAP2, PRKCA, IGFBP7, ATL2, UST, SPAG16, RIN2, CLTA, XKR9, EXOC6, DACH1, AKAP12, SPAG1, ETV6, SGMS2, SLC1A5, SAMD4A, ITGA1, CRYBG3, TUSC3, SMC5, PKD1L3, CFAP47, FTCDNL1, TJP2, TRPC4AP, FRMPD2, RGS7BP, MYZAP, DSTN, SPAG9, PHKA1, PRPSAP1, SRRM2, TEX9, CHN1, CUL1, PTPRK, PCBP1, PUF60, MRPS6, SEC61B, LIPH, MT-ND4, CD46, RGS3, MGMT, ITPR2, OAZ1, CCDC50, DYSF, RBPMS, TUT4, COL27A1, SUMO2, SVIL, S100A12, TASP1, ATP5F1A, BNC2, RBPJ, CCDC148, NSD3, RAB11FIP3, IQCK, RAI14, ATRN, SLC16A12, CEP290, MAP4, CTNNB1, CFAP44, ROCK2, FOXO1, SH3YL1, SLIT3, HNRNPR, DDX5, BRD10, GADD45A, PIP5K1B, FAM13A, MGAT5, MYO3B, NEDD9, UACA, ARF6, SEMA3C, PDE8A, ATP8A1, ZNF827, PLCB1, PPP3CC, MECOM, EPHA4, RALGAPA1, LMTK2, UGP2, TTC28, EML6, RABEP1, TOGARAM1, TPM4, DOCK7, ITFG1, TLE1, AKT3, HERC3, GNB5, CD36, STAU2, FBXO36, STX8, CDC42BPA, PTP4A2, FAT3, LAPTM4A, CACHD1, MIF, CPSF6, NEDD4L, DOCK1, MOB3B, TCF12, RESF1, DYNC2H1, AKAP13, SOX5, ARGLU1, FLNB, TMEM245, DOCK4, ST3GAL1, CSGALNACT1, ADAMTS9, SCEL, HIBADH, DNAI3, TEAD1, HNRNPM, BLOC1S6, CCDC85A, ARHGEF12, ATP6V0C, DNAI4, TLN2, OTUD7B, ACIN1, SEMA6D, SLC4A4, HTR1E, S100A11, FAT4, CARMIL1, LCLAT1, CABCOCO1, CTNND1, DHRS3, TUFT1, PDK3, DCLK2, PSMA6, OSBPL3, SHOC2, TMED8, SPIDR, EPB41L4B, ATP1B1, VPS13D, TULP3, SUGCT, PCBP2, UBE3D, PDLIM1, EPS8L1, RPS9, CNNM2, CSDE1, SF3B1, TEK, IFT81, ADI1, LAMA3, ARMC8, ALDH1A1, MLLT3, MCCC1, LSM14A, MYO1D, NEMF, COL4A3, UTRN, CATSPERE, ITPRID2, LRBA, CDC14A, CCDC66, ESF1, CHST11, ANKFN1, PRP4K, EPB41L3, MCPH1, IGF1R, NPAS3, PGRMC1, SORL1, PDGFD, PABPC1, MANF, GRB10, PLXDC2, DNAH11, AKAP9, ARHGEF9, TAF1D, FKBP5, MAP3K5, CFAP46, ZNRF2, PPP1R36, SERBP1, TMEM135, GRK5, MAP4K5, RUFY2, NECTIN3, STK32B, ARHGAP26, MYO10, NAALADL2, IQGAP2, PTPN13, DSCAML1, TM9SF3, MNAT1, XPO6, MCU, APLP2, ST6GALNAC3, MME, TAOK3, SRSF3, SH3PXD2A, USP54, RNF145, LRRK1, DNAJC1, SOCS1, TNRC6B, NUFIP2, SND1, EPC2, MT-ND3, MICU1, NAXD, CLEC16A, NR3C2, CFAP100, ABI2, PFDN2, C2CD2, PDPN, EPAS1, MBNL2, GNPTAB, ARHGAP39, ZBTB46, HERC4, EHBP1, GLCCI1, NFIB, PDE4D, KRT7, CAMK2D, DDIT4, MLPH, TTC7B, CDC42, HSPA5, SLC1A1, SCFD2, LRCH1, WWC2, ITM2B, ATXN7L3B, PAWR, NIN, CFAP54, PFKFB1, SLC38A2, MRPL41, MYO9A, KLF5, HOOK1, MCTP2, SCAPER, SORBS2, COL12A1, GLIS3, THOC2, SLC39A10, SEC14L1, ATXN7L1, CCDC150, RPL37A, LYST, IQGAP1, TCF4, MET, DNAH10, TTLL8, RYBP, LONP2, INTS6L, STK4, FMO4, CCS, TAX1BP1, PIK3C2A, PPP1R14B, KIF16B, RNF169, FAU, SLC25A37, ATP5MC2, TGFBR2, ODAD1, PHKB, CCBE1, ANKRD11, KMT2E, IFT88, MLF1, CFAP70, ADGB, TNFAIP8, FGD4, LARP1B, SPATA6, PRKCE, DUSP16, BMP6, OSMR, EML1, RERE, ACTN1, TLCD4, NCOA2, KANSL1L, HERPUD1, RNF13, ATP6V0B, ITGA9, TTC34, KAT6A, GOLGB1, CACNB2, PPP1R42, RAD50, VWA2, FTH1, ZFYVE9, MAN1C1, FERMT1, CHD7, EFNB2, TJP3, KALRN, SLC4A5, FSIP1, HUNK, ATP13A4, PPM1B, DCBLD1, EXPH5, SEL1L3, BAZ2B, HNRNPA3, CALD1, BICC1, C2CD5, SLC23A2, CCSER1, MIPOL1, ZNF280D, CDKAL1, EPB41L4A, CLIC6, RASAL2, BRWD1, EHF, SKAP1, HMGB1, CELF2, GNB1, ZNF608, SLC15A2, VTI1A, NUMB, KMT2C, PTPN12, PTPRB, UBE2D3, TOP1, ZNF462, CCDC170, DNAJC15, MCTP1, LRRN1, RBM23, ALKBH3, PREX2, PUM1, CXCL17, CGGBP1, TXNRD1, STPG2, TANC1, HSPA4, CAPSL, ALDH1A2, ERRFI1, PLCH1, ZNF423, CEP112, ADGRL4, PTPN1, RB1, SH2D4A, ASAP1, CFAP52, ADD1, KDM7A, ACTN4, PLEKHA1, HIVEP2, AK7, SNX30, TP53BP2, PICALM, EPB41L2, MT-CO1, GRHL2, RNPC3, DMBT1, MAGI1, RANBP17, ZFHX3, MEF2C, ATP2B4, SYNE2, EYA4, SRPK2, SH3KBP1, PCM1, EXOC2, PTMA, LRMDA, ADAM28, ITGB6, HERC1, MT-ND2, PRICKLE2, ARRDC1, SCYL2, DLG1, ARHGAP32, NFE2L1, LIFR, EEF2, RSU1, BRI3, DZANK1, NCALD, KANSL1, ARHGEF3, HYDIN, FILIP1L, MBNL1, CLINT1, RPS3, LAMB3, PRPF40A, ARHGAP44, RASIP1, SPTBN1, JPH1, TTC29, SH3RF2, ENTREP1, PON3, OSBPL6, FGD5, CCND3, HSD17B4, ADARB1, ITPRID1, PPIB, PARD3B, ITGA2, HYCC1, FGFR2, ARSJ, GFRA1, PLXNA2, CCDC146, RORA, ERBIN, LPCAT2, WLS, CFAP251, ZMYM4, N4BP2L2, SET, CFTR, TRAPPC9, ASAH1, B4GALNT2, ARAP2, PMP22, CACNA2D1, ATL3, GNB2, AK9, LRRIQ1, SEMA3E, PEAK1, CFAP45, SPAG17, RPL7A, GLI3, ST3GAL6, ARHGEF38, NEDD4, AOX1, IL15, CCDC171, CPED1, ERG, PPIL6, STK39, MKLN1, UNC13C, PEX1, F8, JMY, AFAP1L1, KLF9, AUTS2, CRIM1, TBC1D4, PCNX4, ARHGAP5, GAREM1, DNAH6, DHX32, PDE7B, DRC1, EVA1C, MAN1A1, SYTL3, RBM5, SNTB1, KCNH1, ARHGEF28, CRPPA, TESK2, PNN, TRPM4, FRMD4B, FHIP1A, RAC1, ITPKB, ARHGAP10, KCNB2, RIBC2, BMPR2, RBM47, PRR5L, TARDBP, ZNF385B, PPP3CA, DIAPH2, OXR1, WDR49, HNRNPDL, SHROOM3, PPP1R9A, CFAP210, STPG1, NTN1, PPP4R3A, HSP90B1, CRADD, SAMTOR, RSRC2, COP1, VPS13A, PER3, ACSS3, GSK3B, PIAS1, SPOPL, CPNE8, HIP1, CDO1, TMEM59, ANKRD12, CD44, JUN, BICD1, FCHSD2, ATP13A3, MACF1, CCT7, AFDN, PPFIBP1

Column: CTM2-12-e886-s007.xlsx-Hamster-Frontal_lobe-Gene
Caption: Table S2. DEGs in cells of different tissues across all species  Click here for additional data file
Genes (414): PRDX2, SOX2, MAP3K1, SORL1, CLCN3, GRIP1, ZBTB18, SOX9, RFX4, ADM, RPL3, EEF1A2, MAGED1, FBXW7, ATP1A1, UBE2D2, LRRC4C, AP2A1, VAMP2, HSPA5, RASIP1, PGRMC1, APCDD1, QKI, EHBP1, KLHDC9, PHF20L1, GRIA2, KCTD16, LSAMP, VSNL1, EBF1, ID3, RAP1GAP2, DDX5, PPIA, CYFIP2, LDB2, CDK5R1, RPL7A, TUBA4A, RNF44, BTG1, FOXC1, RAPGEF6, ZNF521, ARHGAP29, STMN2, MAPRE2, RAPGEF2, CALM2, FOXG1, TENM2, RASAL2, MBNL2, ATP2B1, PSIP1, RDX, SRSF7, RPS8, PFN1, CADPS2, H3-3B, ELAVL2, ELMOD1, RPS5, LRIG1, CPEB4, TCF4, FOXP1, ACTB, SLC4A10, UBE2E3, MSI2, STIM2, ARID4A, KIF5B, DLG2, CELF2, PDPK1, CCK, ARL4A, SON, PCDHAC2, SYNJ1, LHX2, EPS8, RPL36, PCDH9, LEF1, NHERF2, PJA2, ETS1, SLITRK4, POLR2L, KALRN, ROCK1, HSP90B1, RPS15, PPARGC1A, ITGA6, PSMB1, DCLK1, FAM168B, SCHIP1, ZNF407, RPL9, MPPED2, CTDSPL2, RPL36AL, APOE, NRGN, EEF1A1, ZFAND5, SOX6, PHACTR1, IGFBP7, JAG1, MAGI1, SPTBN1, MAF, CKB, RPL23, ARPP21, KLF6, NLGN1, TEX15, GNAS, TECR, NKAIN2, MYH10, FOS, FBXL15, MIF, HIPK3, ADGRB3, SLC2A1, H3-3A, PNISR, RSRP1, HNRNPK, STXBP5L, DLG1, ATF4, PPP2R2A, PIK3R1, TUBB2A, EGFL7, SUB1, RAP1B, NEUROD6, NPTX1, HERC1, WASL, OLFM1, GRIA3, BCAM, THRB, SYN1, SLC6A1, TAGLN3, CNTN1, LAMP5, GAD1, TBR1, TIMP3, ELAVL1, TMEM145, CITED2, HIP1, GPM6B, TNRC6A, YWHAG, NAV3, SLC32A1, RORA, TLE4, CACNB2, TPT1, NPAS4, MYH9, ZEB2, MEIS2, KLHL2, WASF1, PDE4B, ERC2, KCND2, ZBTB20, ACSL3, MT2A, SGK1, JUN, ARHGAP5, CALY, SYP, LAMB2, SLMAP, PPP3CA, RIMS2, RPL10L, KCNMA1, G3BP2, ADAM10, ADD3, RBFOX1, RPS3, R3HDM1, ERBB4, SNAP25, RAPGEF4, STMN1, MECOM, SCG2, CLTC, CAMK2N1, ADGRF5, PTPRZ1, TNRC6C, MDGA2, RPS9, SNCB, NYAP2, ZDHHC9, CADPS, LRRTM3, MFSD2A, RNF208, NRN1, PLPP3, ZNF608, CNR1, GABRA1, NR4A2, VDAC3, TMSB10, RPS4X, ARPC2, SERF2, SGMS1, FLT1, RPL32, PAIP2, RAP1A, DLGAP3, HNRNPF, MEF2C, TTC9B, PTPRD, SLC12A2, NLK, RNF145, CRYAB, GSN, DDIT4, ANK3, SNAP91, BCL11A, SNCA, MBNL1, SLC1A2, NRXN2, SLC25A4, BRD4, KLF4, POMP, PSMA6, UBE2B, SST, SCN2A, LMO4, RBM26, ZFP36L1, PLCB1, ADGRL2, CNTNAP2, CAMK2N2, PLPPR4, EGR1, SOBP, GNAI2, RPL24, LRRTM4, BRINP3, SPARC, CNKSR2, KCNA2, RPS12, RPS27A, PLP1, SEC62, KLF9, BCL2L1, TUBB, NFKBIA, HNRNPA2B1, UNC5A, CHL1, HES1, PTOV1, GRIK2, RGS4, GNG11, UBB, GUCY1B1, KCNC1, PTMA, MAP4K4, HSP90AB1, PPP1R12A, TBC1D8, ATP6V0C, OPCML, RANBP2, TNPO1, CADM1, PPIG, APOA1, RPS13, KCNH7, INTS1, SSBP3, BHLHE40, PPFIA2, OST4, RPS11, DUSP1, PTPRK, C1QTNF4, PEX5L, PAK3, RBMS1, LUC7L3, NFIA, NTM, SYT1, ELAVL4, SAT1, EPHA4, IVNS1ABP, HS6ST3, NR2F2, EPHA5, RPS27, STOX2, ID4, NFIB, CADM2, DNM3, RPS15A, DOCK10, TOB1, SLC25A13, MAT2A, CA11, SPTBN4, ABCG2, ITSN2, ZNF706, TOX3, SORCS1, MMD, UBA52, RPL37A, EFNA5, PRPF31, CCDC88A, VPS28, KIRREL3, TSPAN3, SLC44A1, MACF1, CHD7, PDGFRA, ATP1B1, CXCL14, FN1, CSDE1, STRBP, SLC22A17, KCNIP4, MDH1, ITM2A, KIF21A, PCDH8, FAM107B, NCOR1, HSPA8, VEZF1, KLF3, NUPR1, GRIK1, RPS18, PLK2, S1PR1, ARF1, TTC7B, SLIT2, DPP10, NRXN3, TMSB4X, CAMK2B, S100A10, SATB2, FAU, ATP2B2, ZEB1, CTNNB1, GAD2, ARL6IP1, SLC1A3, TTC28, CDK17, RUNX1T1
